Paper: PMC3242698
Source: Rummagene, which extracts columns of genes from supplementary tables. Genes are given as human symbols even where the study used another organism, and not in the table's order.

Column: v1.xml-Table_1-Gene_Symbol
Genes (25): AHCTF1, ATRX, BCLAF1, BPTF, BTF3, ELOC, GATA3, GTF2I, GTF3C3, GTF3C4, GTF3C5, MED17, PML, RBM14, STAT1, SUB1, SUPT5H, SUPT6H, TCEA1, TCERG1, TFAM, TRIM24, TRIM28, TRPS1, UBTF

Column: v1.xml-Table_2-Gene_Symbol
Genes (80): ACTR3, ADAR, AGR2, ANXA7, AP2B1, ATP5F1B, ATP5PB, BCAM, CDC5L, CLU, CORO1C, COX5A, CTNNA1, DDRGK1, DDX46, DDX47, DLAT, DYNC1H1, EIF2S1, FKBP4, GDI1, GLYR1, GNAS, GRSF1, HCFC1, HEATR1, HNRNPA0, HNRNPH3, HNRNPL, HNRNPM, HPDL, HSP90B1, HSPB1, HSPD1, HYOU1, ILF2, IQGAP1, ITGA2, LONP1, MCM2, MED24, MGST1, NCBP1, NNT, NOL6, NOLC1, NUMA1, NUP98, OGDH, PDHB, PDIA4, PDS5B, PEBP1, PHB2, POR, PREX1, PRPF6, PSMA6, PSMD12, PUF60, RAP2C, RDH11, RNPEP, RRP12, SEC22B, SF3B6, SKIC8, SLC25A5, SLC25A6, SNRNP70, SPTBN1, SRSF1, SUPV3L1, TLN1, TMPO, TSFM, TUBA1C, XPO1, XRN2, YWHAE
